Paper: PMC8434938
Source: Rummagene, which extracts columns of genes from supplementary tables. Genes are given as human symbols even where the study used another organism, and not in the table's order.

Column: NIHMS1674229-supplement-1674229_Supp_Data1.xlsx-Sheet1-GENE
Caption: recurrent and/or clinically actionable somatic mutations within the functional domains of 87 cancer-related genes (**Supplementary Data 1**)
Genes (87): BRCA2, FGFR2, CHEK2, CDK4, TP53, PIM1, RB1, DNMT3A, H3C2, CEBPA, PIK3CA, CDKN2A, TET2, BRCA1, CDH1, EGFR, U2AF1, MYD88, STAT5B, WT1, STAT3, SH3GL1, ABL1, H3-3A, CBL, GATA1, TERT, IL7R, NF2, ERBB2, IDH2, MUTYH, TOP2A, APC, TRIM33, KRAS, HNF1A, MAP2K4, PAX5, NRAS, MAP2K1, TRAF7, GATA2, VHL, BRAF, MED12, PTPN11, SH2B3, PDGFRA, SMAD4, ARID1A, ZNF384, MEN1, NOTCH1, JAK2, SMO, CHIC2, KIT, SF3B1, PTEN, GNAQ, KLF4, JAK3, FLT3, TSC2, ATRX, AKT1, BMPR1A, MET, ERCC2, MSH6, FGFR3, SETBP1, FGFR1, GNA11, JAK1, MPL, CTNNB1, IDH1, HRAS, RET, STK11, TSC1, ALK, PRDM1, GNAS, FOXO3
